Gene lists read by software from the paper's tables and supplementary files (Rummagene). Names were converted to human gene symbols, whatever the organism studied; row order is not kept.

Genes (15): ALK, BRCA2, EGFR, EXT1, FANCI, FARP2, HNF1A, HRAS, MLH1, MSH6, PMS2, PTCH1, SLX4, TP53, TSC2
Column: or-41-02-0839.nxml--Gene_name
Caption: expression in matching MF cultures derived from tumor and from the adjacent normal tissue (**Table III**)  Increased or decreased expression of specific genes in tumor-associated versus adjacent normal MFs analyzed by TaqMan arrayBCL2SymbolENPP2HMOX1PTNCXCL12EDN1LYPD3MMP3PLAUCCND1FOSMAP3K8GDF8 (MTSN)UCP2WISP1

Genes (8): BAP1, EZH2, FANCD2, FLCN, GPC3, TP53, TSC2, XPC
Column: or-41-02-0839.nxml--Gene

Genes (14): BCL2, CCN4, CCND1, CXCL12, EDN1, ENPP2, FOS, HMOX1, LYPD3, MAP3K8, MMP3, PLAU, PTN, UCP2
Column: or-41-02-0839.nxml--Symbol

Paper: PMC6313073
